Paper: PMC8547962
Gene lists read by software from the paper's tables and supplementary files (Rummagene). Names were converted to human gene symbols, whatever the organism studied; row order is not kept.

Column: elife-71636-fig2-figsupp1-data1.docx-0-LYR_Protein_Human_Yeast
Caption: Source file for Figure 2—figure supplement 1
Genes (7): ETFRF1, LYRM1, LYRM2, LYRM9, MIEF1, NDUFA6, NDUFB9
